Source: Rummagene, which extracts columns of genes from supplementary tables. Genes are given as human symbols even where the study used another organism, and not in the table's order.

Genes (32): MUTYH ATM PTEN RAD51C GEN1 AKT1 NF1 XRCC2 RINT1 BRIP1 RECQL PMS2 PALB2 MLH1 BRCA2 MEN1 CDH1 EPCAM MSH2 NBN BARD1 BRCA1 FANCM MRE11 TP53 PIK3CA MSH6 RAD50 RAD51D FANCC BABAM2 CHEK2
Column: 13073_2021_978_MOESM1_ESM.xlsx-sT1-Unnamed_3
Caption: part of a larger effort (Breast Cancer Risk after Diagnostic Gene Sequencing, BRIDGES, https://bridges-research.eu) [**1**]  Additional file 1. Supplementary tables and figures. Description: This file contains Tables S1 to S10 and Fig. S1 to S12

Genes (31): GEN1 PTEN CHEK2 BABAM2 TP53 CDH1 RAD51C RAD50 BRCA2 BRIP1 MSH6 RAD51D XRCC2 BARD1 MEN1 MUTYH ATM AKT1 EPCAM RINT1 RECQL PMS2 MRE11 BRCA1 NF1 PIK3CA FANCM STK11 FANCC PALB2 NBN
Column: 13073_2021_978_MOESM1_ESM.xlsx-sT2-Table_S2_List_of_predicted_protein-truncating_variants_in_8_852_cases

Paper: PMC8638193
